Source: Rummagene, which extracts columns of genes from supplementary tables. Genes are given as human symbols even where the study used another organism, and not in the table's order.

Genes (5): CCR2, CCR3, CCR4, CCR5, CCR6
Column: main.nxml--Gene_name
Caption: performed using TaqMan Master mix II (ThermoFisher) and TaqMan probesets (all FAM-MGB) listed in **Table E1**  Taqman probes used in this studyCCR7CCR10CXCR4CXCR5CXCR6

Genes (5): CCR10, CCR7, CXCR4, CXCR5, CXCR6
Column: main.nxml--Gene_name_1
Caption: performed using TaqMan Master mix II (ThermoFisher) and TaqMan probesets (all FAM-MGB) listed in **Table E1**  Taqman probes used in this studyCCR7CCR10CXCR4CXCR5CXCR6

Paper: PMC6320261
